Paper: PMC8090853
Gene lists read by software from the paper's tables and supplementary files (Rummagene). Names were converted to human gene symbols, whatever the organism studied; row order is not kept.

Column: EMBJ-40-e107015-s001.docx-0-Gene_name
Caption: activation was delayed, but that generally the same genes were targeted (Fig 6E, Table **EV2**)  Table EV2  Click here for additional data file
Genes (23): ARF4 KCTD11 KRTAP2-3 BTG1 CXCL8 GADD45A BCL2L12 FOSB ARID5A LIMA1 ADTRP ASTL FLNC KDM6B FOSL1 ERRFI1 C12orf42 EDN1 ITPRIP IL32 CDO1 CD83 IER3

Column: EMBJ-40-e107015-s001.docx-0-Gene_name_1
Caption: activation was delayed, but that generally the same genes were targeted (Fig 6E, Table **EV2**)  Table EV2  Click here for additional data file
Genes (26): SQSTM1 SERPINE1 LSR MYC MAP2K3 MAFF NFKBIB ROBO4 NFKBIE SDC4 NFKBIZ ZC3H12A THOC6 TNFAIP2 NOCT NFKB2 MAP1LC3B PHLDA2 NR4A3 N4BP3 TNFAIP3 MMP3 RFPL4A POLR2A NR4A1 PER1
